Gene lists read by software from the paper's tables and supplementary files (Rummagene). Names were converted to human gene symbols, whatever the organism studied; row order is not kept.

Genes (27): CD3G, SKOR2, HERC1, FCSK, RPTN, TMEM207, RRP12, FAM220A, DGKA, PATL2, OAS2, TRIM32, CTH, NLRP14, HCN3, LRG1, PER2, CEP250, ZPBP2, CARD6, ABHD15, KDF1, NHSL1, PRKAA1, SPG11, PLEKHG1, TMED6
Column: pgen.1008485.s027.xlsx-Sheet1-Unnamed_4
Caption: acid change = 0.84%; genic background proportion = 0.06%, permutation test p = 0.001, **S7 Table**  Effect of divergence on δ tail SNP number.(XLSX)  Click here for additional data file

Paper: PMC6901233
